Paper: PMC12369864
Gene lists read by software from the paper's tables and supplementary files (Rummagene). Names were converted to human gene symbols, whatever the organism studied; row order is not kept.

Column: v2.xml-Table_2-Gene
Genes (44): TNFRSF10B SFTPA1 KRT19 NT5C1A THBS2 NCR3LG1 MAMDC2 BCAT1 NPL MSTN ADAM12 IL33R ADAMTSL4 VSIG2 GDF15 CTHRC1 TGFBR1 CKB CHAD HR CEACAM6 ACTA2 TFF2 OSMR GALNT5 AREG LMOD1 WFDC2 LRIG3 SERPINA3 COL24A1 PPL CLEC3B YAP1 SIGLEC8 LTBP2 MRC1 ITGB6 SDC1 EDN1 LRG1 IGFBP1 RBFOX3 EDA2R
